Gene lists read by software from the paper's tables and supplementary files (Rummagene). Names were converted to human gene symbols, whatever the organism studied; row order is not kept.

Genes (6): C2, C3, C4A, C5, C6, C7
Column: spectrum.00504-24.nxml-TABLE_5-Unnamed_0

Paper: PMC11237650
